Paper: PMC12692695
Gene lists read by software from the paper's tables and supplementary files (Rummagene). Names were converted to human gene symbols, whatever the organism studied; row order is not kept.

Column: ijms-26-11419.nxml-Table_1-CCGFs
Genes (30): LEP, TNFRSF13B, HAO1, PARP1, IL18, PRELP, CRP, SPON2, CD4, TNFRSF10B, PGF, IL6, ADAMTS13, CCL3, CA5A, AGRP, TNFRSF10A, ADM, KITLG, GLO1, DCN, THPO, CEACAM8, CTSL, TNFRSF11A, CTRC, HBEGF, IL16, TGM2, PDCD1LG2
